Paper: PMC5410061 (part 7 of 13)
Gene lists read by software from the paper's tables and supplementary files (Rummagene). Names were converted to human gene symbols, whatever the organism studied; row order is not kept.

Column: 12864_2017_3719_MOESM9_ESM.xls-Book1_Specific_genes_WB_vs_LD-Unnamed_7
Caption: (BSMGs). Between WB and LD, 2,155 and 1,843 specific peaks were found, representing 2,846 (1,452/1,3**9**)  data 7. Different peaks related methylated genes among three breeds. (XLS 1836 kb)
Genes (496): TNFRSF12A ZCCHC9 GABARAPL2 PPP1R3B TFPI2 AIDA ATRN TUSC2 HMCES DENND4B CSGALNACT1 ANAPC11 GSTK1 SLC16A5 DGAT1 RNF5 SUGT1 NFIL3 MRPS7 DUSP16 AKT2 CAAP1 RNF185 PRMT5 ABL2 OSTF1 CDKN2C EIPR1 PIGO ST6GALNAC2 FOS CHMP1A AIMP2 GPX4 RNF144B TYK2 ATP5MC1 ZFAND6 PHB2 NCBP2 FSAF1 PRPF38B MMP14 CDK4 WHAMM HOXD1 PREB SMAD4 SCAMP2 LENG8 THY1 FBXO11 DCAF10 USP5 RRAGC PIN4 TMUB1 SEC63 DHRS4 KLC2 MPLKIP CLDN12 CROT RWDD4 SCARB2 ABI1 BNIP3 KCNN1 SDCBP2 NR1H2 PTPMT1 NDUFB6 MTCH1 HOXA5 LIFR MDH2 MIB2 ENTREP3 SCD PSPC1 CD151 ATP6V0C ILK CSRP1 DECR2 SETD3 ZNF710 SGMS2 CA2 TSPYL2 CD9 PRPF31 FBRSL1 PODXL JAGN1 PRADC1 CACNG6 DNAJA2 PKD1 NIM1K PFKFB1 TPM2 POLR3D PRXL2A CC2D1A FOXO3 SIAH2 RAB11A STX4 HMOX2 HOXD9 KBTBD4 PI16 BCL7C CHCHD1 SRSF6 TMCC1 EBAG9 GRWD1 TBC1D14 WDR45 RERG CD63 MMP2 OXSM STK25 SNF8 HCFC2 TRIM26 DHPS PPP1R12B CLPTM1 SCAF4 DENND2B C9orf78 APOE ACADL KCNN3 CIRBP SLC16A3 ZFPL1 HSF1 SLC2A4 NTN4 HSF4 PCBP4 SAT2 PVALB PAIP2B NFATC1 RCN2 CANX RPL36A ABHD17B CBR4 MPND ARCN1 RTF2 TBC1D16 API5 ZBTB44 LATS1 PM20D2 HBEGF MARCKS GNG10 CD83 MDK GATAD2B ABCF3 BDNF SDF4 WNK2 NDUFA10 EIF4G1 RIC8A KCNJ8 HECTD1 ANKRD39 HDGF ATP5IF1 FAM50A TRIM39 PPAN PRPF19 SMARCD1 ARMCX3 FAM3A CCDC61 DAZAP1 TAMALIN METTL21A BRD4 SMARCD2 MIF DNAJC21 SH3BP5L RNF4 ANKRD49 TM6SF1 SLC25A28 AVPI1 FKBP5 PDHA1 NFAT5 ZCCHC14 LTBR PTGFRN ANKRA2 RAB22A ETFB ACSM5 FBH1 ANGPTL4 FEZ2 ADNP POLR2F ANKH ZKSCAN5 SPTB CEBPG DCPS PRKAR2A ACY1 SMAD2 IRX3 PVR TIPARP CACYBP RBM45 LRRC8A LGR4 EFNB2 CAPNS1 DHX36 FASN NUFIP2 MED9 ATF5 DHRS11 TSR2 POLK SLC60A2 ACSF3 DPY30 CCDC142 FXYD1 DYNLL2 CSNK1E ATXN7 GPS2 ARPC3 GOLIM4 TERF1 RILPL2 SOCS2 POLDIP2 AP5M1 OSBPL11 CHTOP HSPBAP1 TCP1 GCLC LETM1 RAP2C LYSMD1 TCEAL1 LTA4H NQO1 TCEAL2 LAMP1 RTP3 CEACAM16 FHL3 PLCD1 TXNDC17 NTF4 UBXN1 ECHDC3 CREB3 RGCC COPS8 NUAK1 PAIP2 NAMPT MMP11 ANTKMT ATP6V1F FLOT1 DNAJA3 SNUPN KIAA1143 TAF11 PRKRA LNX2 BRWD3 ATG12 TFIP11 ASB1 MAPKAPK5 MAPDA INPPL1 HIVEP2 GET3 MDM2 PHF20L1 SLC25A4 FUS TSLIG3A TMOD4 FLNC TAF3 PGF CACNG1 POLR1D RSRC2 DHX34 PRELP VAMP8 PDAP1 SH3D19 MON1A SLC1A5 GPT HTATIP2 SUN2 TRIP12 GGNBP2 MAFF RDX MYOD1 DLG5 SNRPD3 IVD BET1 DCUN1D2 CLK2 PKN2 CTSL TMED5 BECN1 DLAT SHOC2 RABAC1 EPB41 RAB28 HRC ATP6V0D1 IKBKG GBF1 THUMPD1 ALDH6A1 DBI VLDLR COA6 RABEP1 FARSA MTX2 NADK2 C11orf68 MED7 HINT3 COL6A3 UCK1 MYC GRK3 CALHM2 AFF4 EFHD2 AUP1 GSTO1 EIF4E PDLIM3 ST6GALNAC6 CNOT7 CTR9 MAP3K14 KHK TRAPPC5 TNNT1 PSMC3 NTHL1 PTPN21 BLOC1S1 TMEM243 MRPS25 VWA1 ENSA SIX1 DNAJB11 YTHDF2 RPRD1A TRPT1 AGPAT5 SLCO3A1 HSD17B12 SPAST TRMT6 CCNDBP1 MTREX MLXIP CLN8 GGTA1 TTC4 HSPA2 PLEKHH3 PQBP1 XIRP1 AKIP1 SPNS1 PHOSPHO2 MYBPH AGFG2 POLE3 NDUFB8 MYBBP1A UBE2A ZEB2 IDH3B CDS2 BAG3 DEDD2 PIP5K1A GALNT15 USF1 PIGQ COX5B IMPA2 ANGEL1 PER1 XK CZIB PALMD CRAT SLK CCN2 EDEM3 ARMH3 PCOLCE2 HK2 EEF2K KIF1C HSD17B10 JAG2 RETREG2 PNPLA2 AP1B1 SEL1L TINF2 DUSP1 CALM1 TMEM214 WDR13 PALLD CSK RDH14 PHKG1 LIPE CSPP1 MRPL43 NRBP1 GET1 CXCL12 TMEM134 PPP1R12C GPN2 BMP6 AMOT PEX19 NARF TDP2 SMAP2 PPT2 HSPB7 TSPAN4 VASH2 MUL1 LRRC24 IGFBP4 MPZL1 DENND2A RCC1L NUP153 HP1BP3 HPS4 ATN1 SMYD2 PPP1CC CYCS ELP4 DDRGK1 WDR47 POLR2C BRD3 FXN NARS1

Column: 12864_2017_3719_MOESM9_ESM.xls-Book1_Specific_genes_WB_vs_LD-Unnamed_8
Caption: (BSMGs). Between WB and LD, 2,155 and 1,843 specific peaks were found, representing 2,846 (1,452/1,3**9**)  data 7. Different peaks related methylated genes among three breeds. (XLS 1836 kb)
Genes (318): MTHFSD CLK2 SWI5 PIM3 PMVK TARS2 IFT38 ECI1 ACBD3 MFN2 UCP3 RAE1 CHRDL1 NKIRAS2 GMPPB MAMDC4 SLC7A8 DOK5 PANX2 DPP8 CD33 ECSIT BBLN LIPE XRCC6 KMT2E TANK QTGAL SNAPIN ITM2C BLVRA TYW2 IL6ST BUD13 LRFN3 GGT5 HMOX2 HSD17B8 GHR G6PC3 GRHPR TLN1 UBQLN4 SLC15A4 TPST2 ZC3HC1 SNUPN NCSTN RCN3 GSTK1 NFIB NFYC HINT2 POP4 FAM53B RAB8A UBE2QL1 TAGLN SGCA SRPK2 HP LTO1 PRADC1 SAP130 EHD2 VPS28 DYNC2I2 ETS1 DDRGK1 USP2 USP5 PEX2 EXT1 FOXK2 HSF4 AIDA RPL13A SLC25A30 ILF2 ARMC5 ZDHHC1 ATG4A TAF10 SMARCD3 RAP2C AKIP1 HSPA5 BMP1 PYCR1 NAPA ALKBH6 ICAM2 COPS8 CRTC1 OSR2 PKIG ZKSCAN1 SIK3 SGTA BLTP2 APOA1 EDF1 BCKDK PTPN1 EIF6 ABRA URM1 ENPP1 TSHZ2 HBEGF IER3 VCAM1 AGTR1 ARHGEF15 ARID5A CREB3 PRICKLE3 HLF PPP2R1A RHBDF2 SPAG7 SLC16A3 C1orf115 CD40 GAREM1 MLX NNAT RHBDD3 AUP1 BCL3 HCFC1R1 TMEM109 ATP6V1F PPP6R1 RALY KDM6A AHNAK PMM1 STN1 RDX COPS9 FYN HDGF ETFB TRAPPC5 GCK TMEM129 PRRX2 GTPBP1 ARV1 SMC1A CDIP1 METTL13 TAF15 ZNF667 NUCB1 FOLR1 RBBP6 KCNJ8 GBF1 SOCS2 TBCB TMEM117 MXD3 UBE2G2 CIB2 MYL9 MAP3K14 PROCR MLH1 PSEN2 CD151 NCOA5 PREP PLAU TMEM44 RIPOR3 HIRIP3 GNA11 IQCC HYOU1 FKBP8 MRPS5 TBCD ZBTB12 LMF1 COL14A1 EPS8L1 EVA1C GPATCH3 PCIF1 PDE7B SACK1G CRAT SAT2 PODN PAK1IP1 ID1 LAMP1 F3 GIMAP6 MYC LMAN2 RALA CZIB DEPTOR NFKBIB KLF4 NUDT18 AAR2 NSUN5 MIDN TCEAL1 OGDH ANKS3 CUL9 SNED1 NRP1 ARL4A ARHGAP1 HADHA PARP6 RPL36A MACROD1 LRRC66 FDXR CDH11 ZBTB48 ARFIP2 GPT HSPB7 IKBKG EIPR1 HAGH RUNX1 GASK1A MIF ATF6 MYH11 LARP4 SH3GL1 GPS2 ZNF263 OXTR ZDHHC8 UBE2Q1 KLHL15 TRMT2A GPKOW CCL21 COL5A1 FOXN3 RGS1 CD44 FOXO4 SLC68A1 ANKRD16 PNKP OGT PCBD1 KLHL28 FAAH DNMT3A CLDN12 FN3KRP ATRN EIF2AK1 ARPC5L ATF3 TACC2 KCNN1 ZNF395 MYD88 PPP1CA VEGFB TRIM55 EXOC2 RCL1 NENF HOGA1 STOML1 GMPR MMP14 TBKBP1 ZNF697 MAFF NDUFV3 OGFOD3 DIPK2B TIMM50 FUT1 MCL1 MTFR1L ICOSLG PECAM1 LBX1 POPDC2 SP2 MMAB SYNJ2BP SLC8A3 MCOLN1 SHC1 ZIC1 CHMP6 NASP SLC2A8 SLC39A14 SLC37A1 AIFM2 METAP1D PPCDC WFIKKN2 BACH1 XIRP1 FAM50A SNAP29 SORBS3

Column: 12864_2017_3719_MOESM9_ESM.xls-Book2_Dynamic_genes_WB_vs_LD-Unnamed_4
Caption: (BSMGs). Between WB and LD, 2,155 and 1,843 specific peaks were found, representing 2,846 (1,452/1,3**9**)  data 7. Different peaks related methylated genes among three breeds. (XLS 1836 kb)
Genes (30): GALNT15 G0S2 HSPH1 PPP1R12B ZFP36L2 ANGPTL2 JUNB CDK12 TGFBR2 CCDC80 IRGQ HBEGF NRIP1 ATP1B4 LRIG1 RTL6 CD14 PFKFB3 DUSP10 BRMS1L CCDC6 BTG2 RRBP1 CITED2 ARMCX6 SMAD6 FAM53B NFIL3 ATXN1 TGFB2

Column: 12864_2017_3719_MOESM9_ESM.xls-Book2_Dynamic_genes_WB_vs_LD-Unnamed_5
Caption: (BSMGs). Between WB and LD, 2,155 and 1,843 specific peaks were found, representing 2,846 (1,452/1,3**9**)  data 7. Different peaks related methylated genes among three breeds. (XLS 1836 kb)
Genes (81): G0S2 HIVEP2 ZBTB34 GAB2 PLAT FGL2 INKA2 COL5A1 MYOC PTX3 KAT6A JAG1 APOE RHOJ PLEKHH3 IKZF2 ZFP36L2 MEX3C CD14 C1QC DLGAP4 OLFML2B ITGA5 RAPH1 MEDAG PPP1R3B SERPINH1 CST6 FZD7 SLC8A3 TAL1 EP300 PSEN1 TET2 ACVR1B CITED2 B4GALT5 SATB1 SERPINE1 FBLN5 ST3GAL1 IKZF5 FOXO3 RTL6 PGF HSPBAP1 SEMA3C SOCS3 CLCN1 STK35 SEMA6A KHSRP PHLPP1 CSRNP1 LIMK2 TIAM2 ADM PDE7B JUNB ANGPTL4 COL4A1 C1QA VPS37B THBS1 AUTS2 DENND2B LRP6 ARID5B SFRP2 GABARAPL1 ABLIM1 GEMIN7 BHLHE41 CAPN15 TIMM22 NFIL3 CCDC6 CCN1 EPC1 RABIF TRIM21

Column: 12864_2017_3719_MOESM9_ESM.xls-Book2_Dynamic_genes_WB_vs_LD-Unnamed_6
Caption: (BSMGs). Between WB and LD, 2,155 and 1,843 specific peaks were found, representing 2,846 (1,452/1,3**9**)  data 7. Different peaks related methylated genes among three breeds. (XLS 1836 kb)
Genes (135): IRGQ AFF4 MN1 MYH7B SEMA6A NOCT NRIP1 DENND2B TACC1 ZBTB34 SATB1 HBEGF TIMM22 ADGRF5 ZFP36L2 COL5A1 ATP1B4 BRMS1L ENAH KHSRP B4GALT5 ARHGAP21 GEMIN7 NDUFV3 PPARGC1A QRICH1 ALPK2 IKZF2 ANGPTL2 HIVEP2 BAHCC1 PPP1R3B ANGPTL4 TGFBR2 PLAT EIF2AK3 ITGA5 ABLIM1 COL6A3 LIMK2 SIK3 OLFML2B PSEN1 PDE7B HSPBAP1 CDK12 SERPINH1 SEMA3C CCDC80 CITED2 CCDC6 NFIL3 CAPN15 JUNB GABARAPL1 TAL1 CLCN1 ARMCX6 PPP1R12B ADM PFKFB3 ST3GAL1 DAB2 SFRP2 RAPGEF2 FLNC RGS3 CCN1 RHOJ APOE SERPINE1 EPC1 KCNA7 MEDAG PPP1R35 DLGAP4 STK35 PGF MEX3C DOT1L PHLPP1 ITPKC RTL6 CD14 PLEKHH3 PODXL2 EMILIN2 IKZF5 G0S2 TIAM2 RAPH1 MYOC LRIG1 NR2F2 ACVR1B FGL2 TGFB2 NID2 FAM53B TRIM21 ENDOD1 ATXN1 KAT6A RRBP1 INKA2 KMT2D RABIF COL4A1 ZBTB12 LRP6 C1QC AUTS2 SOCS3 VPS37B THBS1 GAB2 BTG2 CSRNP1 PTX3 MAP4 FBLN5 C1QA MIDN DUSP10 HEG1 SLC8A3 JAG1 HSPH1 CST6 KLB GALNT15 FOXO3 EP300 SMAD6 BHLHE41

Column: 12864_2017_3719_MOESM9_ESM.xls-Book2_Dynamic_genes_WB_vs_LD-Unnamed_7
Caption: (BSMGs). Between WB and LD, 2,155 and 1,843 specific peaks were found, representing 2,846 (1,452/1,3**9**)  data 7. Different peaks related methylated genes among three breeds. (XLS 1836 kb)
Genes (24): ZFP36L2 BTG2 HSPH1 ANGPTL2 G0S2 NFIL3 DUSP10 PFKFB3 ARMCX6 HBEGF ATF3 TGFBR2 SMAD6 ATP1B4 BRMS1L LRIG1 CD14 CCDC6 AASDH DLG1 IRGQ PPP1R12B JUNB CCDC80

Column: 12864_2017_3719_MOESM9_ESM.xls-Book2_Dynamic_genes_WB_vs_LD-Unnamed_8
Caption: (BSMGs). Between WB and LD, 2,155 and 1,843 specific peaks were found, representing 2,846 (1,452/1,3**9**)  data 7. Different peaks related methylated genes among three breeds. (XLS 1836 kb)
Genes (32): MYOC APOE NFIL3 THBS1 CST6 SERPINE1 ITGA5 COL5A1 GABARAPL1 B4GALT5 STK35 AKAP13 ABLIM1 PTX3 G0S2 JUNB PLAT DENND2B MAP3K14 FBLN5 ZFP36L2 C1QC GAB2 LIMK2 ADM MEDAG PSEN1 TRIM21 CD14 TIMM22 C1QA ANGPTL4

Column: 12864_2017_3719_MOESM9_ESM.xls-Book3_Specific_genes_WB_vs_RC-Unnamed_6
Caption: (BSMGs). Between WB and LD, 2,155 and 1,843 specific peaks were found, representing 2,846 (1,452/1,3**9**)  data 7. Different peaks related methylated genes among three breeds. (XLS 1836 kb)
Genes (636): SLCO3A1 ABCB6 USE1 CACYBP SOCS2 RABEP1 RNF5 PRMT5 GLUD1 AQP11 FUS CREB3 MTCH1 PIP5K1A C9orf78 STK25 ITPKC NSFL1C MBTPS1 CBR4 DCAF7 AIP RAP2C SLC60A2 RCN1 KLF5 FAM50A HSPA2 EXOSC7 KLHDC8B MYO18A TXNDC17 CCDC61 GLRX3 ZFP36L1 METTL21A MRPS7 ST13 CD248 EIPR1 HOXA6 ZBED5 TINF2 MMP2 DENND2A USP2 TSR2 PHAX TDP2 SOD2 LRP11 DVL1 ANKRD16 KCNJ8 LRRC8A TMEM59 CHST15 SPNS1 ERLEC1 KERA PDHA1 HMCES CFAP298 RETREG2 YTHDF2 THOP1 AGFG2 ETFB MED17 FEZ2 PSMD13 FKBP2 EXOSC6 DLG5 TTC4 MRPL17 LAMTOR1 ZSCAN26 USP5 HOXC6 MED7 ZNF174 ZNF697 VLDLR WDR13 WIPI2 MDH2 SEC63 MYBPH CFD PTTG1IP PLCD1 NUFIP2 NPR2 ATP5IF1 MEOX2 GALNT15 NDUFA8 RELCH COL6A2 FH DPY30 ST3GAL1 CCDC107 MMP14 MTX2 KCTD12 ARL4A CLPP ADORA2B ABL2 ADAMTS1 SGMS2 IDH3B FXN ACTC1 FARSA IVD SFRP5 CRKL AIMP2 EFHD2 GPN2 RNF7 SSPN ANPEP EMC6 PRADC1 CNN3 DESI2 THY1 ZFAND2B ANKH MFGE8 VKORC1L1 GRB2 TRIM47 DCHS1 DHX29 NDUFB8 PFKFB1 HOXD1 SNX27 KCNN3 VPS13A BAG2 RHOC MUS81 RTF2 RCC1L SEL1L PCOLCE2 MRFAP1 PHF23 NOP16 ELOVL6 PHOSPHO2 OAF TADA2B CACFD1 LOX DHX34 TMEM160 GSE1 TUSC2 DAZAP1 ZC3H14 SIX1 CRLS1 BCAM EDEM3 KCNS3 AIDA TRARG1 REXO2 PPP1R12B NOS1 CRAT GCHFR FOLR1 HNRNPA3 POLR3K BCKDHB ATP6V1F FIBIN B3GAT3 SLC25A20 MIF LAMTOR2 TGFB3 SMAP2 MTDH C3AR1 DTX1 DHX36 FZD4 TSPO YKT6 KHK GRWD1 COPS8 DARS1 TNFRSF12A SCRN2 DEK POLR2C PSMG1 TM6SF1 TAF11 DPT STRIP2 DRAP1 DPCD SRSF9 AKIP1 PTGES3 GORASP2 RPS19BP1 VPS37B LNX2 SFRP2 CD63 SNCG ARIH2 EIF4A3 SLCO5A1 PPARD VWA1 TSLIG3A BIN1 WNK2 SNAPIN MON1A ALG2 NADK2 RAB22A NIM1K NRARP ZNF70 CDS2 NDUFS3 SFRP1 RPRD1A ALKBH7 IFITM1 SLC35E4 ECHS1 PDLIM3 DBI SGCA PPT2 SND1 TMEM214 C1orf50 ARL1 TRAPPC5 PQBP1 MAPKAPK5 ZKSCAN5 TNS1 SOWAHB TSG101 STRBP SCARB2 AK1 BCL7C FASTK KLHDC2 ADAMTS4 DHPS PRPSAP1 ANKRD40 CIB1 AP5B1 HOXA5 DHRS4 MACROD1 TWIST2 OSBP RWDD4 USF1 MARVELD1 DCAF10 COX5B API5 EVI5L CCN1 C19orf53 EDNRB SYNPO2L CHORDC1 STX11 PHB2 TFPI2 MACROH2A1 DCPS MYBBP1A TMEM134 MRPL43 MOB3C SLC25A28 ATG12 ZNF646 MRPL38 LITAF PYGL GPS2 AGPAT1 SRP68 ACBD6 TERF1 SAT2 PLIN1 SLC2A4 AOC3 ARRDC2 AKT2 IKBIP MAPK4 RRAGC ZBTB9 MLXIPL FAM43B BDNF XIRP1 MGAT3 MRPL9 PLA2G12A PSPC1 PRKAG3 PCOLCE CCNYL1 TMCC1 ZNF428 IRX3 CALHM2 DACT1 TRIM39 PODXL SLC10A3 MBP ADAMTS15 CC2D1A NELFCD HRC THUMPD1 SPARC CLTC ALDH6A1 BRMS1L ARL6IP6 XTBD1 PET100 TFIP11 CLPTM1 PLXNA3 COX6A2 SAP18 PLK2 VAMP8 ID1 SLC38A3 MAFF IPO9 RAB1B LATS1 CHD7 RUSC1 GATAD2A MAPKAPK2 MYC JAGN1 KAT5 PEBP4 ANAPC11 SAE1 GCLM GET1 GPX4 ACKR3 HSPB8 ARHGAP27 SLC16A5 PPP1R3F BGN PMVK DYNLRB1 NEURL2 DOHH RIC8A UBE2A PSMB6 ATP1B4 HCFC2 BET1 S100A16 AGPAT5 LCMT2 B4GAT1 SMAD2 SYPL2 PER1 CACNG6 UCP3 PGRMC1 DLAT DMRT2 ABCF3 APOA1 MAX NTHL1 TMUB1 DNAJB11 SMIM15 B3GNT3 CTSZ SRSF6 HINT3 SCD BRD3 DUSP1 MIB1 VASN PI16 GSTO1 ERAL1 RAP2A ACADL FEM1B NOLC1 FAM3A ARPC5L PNN CTF1 CLN8 NDUFB6 HOXD3 TASOR SLC35F5 COA6 LRRC20 CA3 CHMP1A PDHX MEMO1 MAP1LC3B GFOD2 TIMM8A PRKAR2A NMRAL1 OSTF1 SCN4A SLC2A12 TCP1 HSF2BP MIEN1 NSD3 ACADS PTPMT1 LMOD2 PGF RDH14 JAG2 SNF8 POLR1D PPP1R12C RPL36A HIPK1 ABI1 UBXN1 KAT6B CCN2 CCNDBP1 MTFMT ZBTB44 PM20D2 CIRBP WHAMM APOE ZXDC E4F1 SRSF1 ALDOC SLC25A4 ELOB LETM1 RHOG INPPL1 SPAG7 PPM1A TNPO3 TPM1 ACTR2 CHCHD1 MPZL1 PIN4 DUSP10 FKBP4 RPL31 ANGEL1 ACLY AEBP1 PRPF38B ATP6V0D1 NDFIP2 TNNT1 SOCS5 HNRNPF PSMD6 PLIN4 TBCD LRCH3 SPR CACNA1S PRKRA REX1BD FBXO11 TBCB MMP11 UBE2Z TSHZ2 MLXIP TCEAL1 PNMA1 DENND4B MEOX1 NFAT5 FLNC ACY1 SORBS2 SCAMP3 ANTKMT DHRS11 KBTBD4 CAV2 CTR9 CALM1 SMARCD2 SBK1 AK2 MRPL15 MUL1 SLC25A29 N4BP1 MPLKIP AIFM1 KCNN1 ANKRD39 KCNC1 FBRSL1 SETD3 ARCN1 GABARAPL2 KTI12 UFC1 GNG10 GNAS SMYD2 RSRC2 BRPF1 TESK1 MOB3A RNF128 CAAP1 SCN2A RAB28 RAD23B DNAJA3 TBX3 BCAS2 LRRC24 TNC WSB2 SF3A3 GNPAT TRMT6 DECR2 NUDT4 ELP4 COPS9 PTGFRN DNAJA2 REPS1 FIBP XK SH3D19 COPRS HERC1 POLDIP2 GANC ELAC2 TKT ATP6V0C PRMT1 MSL2 SUGT1 LENG1 ZHX2 TPM2 CHST7 DDX54 HSF1 NUDCD2 ILK MAP6 CLIC5 THRA CDKN2C PDCD5 TRIM72 MAP2K2 CD83 SOX17 UROS SDR16C5 LIPE IGFBP4 DUSP16 FUNDC1 SHARPIN CACNB1 NARS1 PDCL3 PEX19 PRELP PLAAT3 ATRN C14orf119 SMARCD1 BICRA CCDC86 ABHD17B TBC1D16 SCCPDH FOLR2 PALMD

Column: 12864_2017_3719_MOESM9_ESM.xls-Book3_Specific_genes_WB_vs_RC-Unnamed_7
Caption: (BSMGs). Between WB and LD, 2,155 and 1,843 specific peaks were found, representing 2,846 (1,452/1,3**9**)  data 7. Different peaks related methylated genes among three breeds. (XLS 1836 kb)
Genes (850): ICAM2 FOXRED2 ORAI1 NKAIN1 SNRPD2 EZR KCTD2 SETBP1 DZIP1L CD40 NHERF1 WDTC1 DGCR8 CFD UBE2G2 BSDC1 ARMC5 NENF COA7 ARRB1 AOC3 CHMP4B DRAP1 GSTZ1 PELI3 KCNK13 SLC2A8 IFIT5 HK1 ZBTB11 PPP2R1B C8orf82 BCAM LBX1 ZBTB41 CDH11 TOR1AIP2 GZF1 CPSF7 ANTKMT CHST13 PER1 SLC31A2 COPS8 CREB3 DSE CTTNBP2NL HES2 ZC3HC1 KCTD12 SNAPIN ELF1 ZDHHC5 BTBD2 NNAT TMEM109 C14orf119 CSKMT HOXD8 ATP9A TTI1 GNA13 TYSND1 RAB8B RFLNB LRRC24 SYNJ2BP TALDO1 OXSM SMTNL2 C5AR1 PRRX2 CYP27A1 MYL9 RASD1 RDH5 RAB8A PRR5L FAM53B MACROD1 TMEM51 BRPF1 RPL13A TBC1D5 ZIC1 BCL3 VGLL3 DYNLL1 BRD3 MAMDC4 USP54 RYBP ACTN4 MED27 APBB2 SAT2 NACC1 COQ8A ANGPT2 HDGF CLK2 SYNPO2L CDH15 EMILIN3 PELI2 CAPN5 FGF18 MCOLN1 PABPN1 MGME1 SACK1G OGFOD1 CUL4A ADAM10 PRKCQ ANKRD16 ZBTB9 SLC2A4 IGFN1 B4GAT1 JAM3 SH2B1 ID1 BCORL1 NDUFV3 CEP19 LTO1 STN1 FAF2 IL13RA1 CTF1 NHERF2 DNM2 HEATR1 PABIR1 SLC16A8 MAGIX ARHGAP32 ZNF48 HDAC6 RDH16 ARID5B MFN2 EHD2 CES1 IKZF2 FBXO32 HOXA6 COL8A2 CCNL1 FAM20A SIGMAR1 CTDSP2 DLGAP4 TTC36 BLTP2 HOXB3 SENP6 HOXA3 USP6NL SPP1 MAVS GLT8D2 MARVELD1 BSCL2 GBA1 WDR97 ZNF263 ABL2 GAS6 WAC ZNF250 RBM20 TCEANC2 ZBTB12 SLC25A36 HMOX2 USP39 PIK3CA ELOVL5 STX11 RAB32 PIK3C2B DNAJB2 ZNF641 TTC28 INO80D HSPA12A UBQLN4 S1PR2 SNX19 S100B PLD2 SOCS5 KIAA0040 LMAN2L SWI5 VIT PCYOX1L PTPN1 BIRC6 CCND3 ZNF384 IFNAR2 MYLK2 TRIM21 PCBD1 NR2C2 ADCK2 B4GALT1 TTC33 NFATC2 AUP1 GGACT RNF157 KY SLC25A45 FAAH RAB3IL1 RASAL2 FCHSD2 CSGALNACT1 LENG1 SLC16A1 TRARG1 SPTB GRB10 HNMT OPRD1 GDPGP1 USP5 FRMD8 ZNF653 ARHGEF2 AGPAT1 CHST1 MCM3AP KLF3 PLIN1 MRC2 KLHL21 ITPRIP PTPN21 ZNF329 ZNF274 MIF HNRNPF SNAP47 FXN SMYD4 TGFB1 SRM ALKBH5 CDIP1 RAD9A EBF3 RHOU VIPR2 AZI2 TPPP3 PDIA4 KCNS3 LRFN3 PGM2L1 GARRE1 B4GALNT1 GPX7 TLN1 MARK1 ZNF7 CWC22 YIF1B TTLL1 LRRC14 RCSD1 CIZ1 VGLL4 PDGFC CPD RGS14 CCNT1 PTCD3 TCEAL1 LYST MMP14 SPI1 TMEM205 SGCD CLMP ZNF322 BCCIP PPARG B3GALNT1 RCOR3 TPP1 PDE6D ZNF710 HAGH FYN ZNF691 MPZL1 NRARP SFRP1 MLXIPL COPS9 CYP1A1 UBE2L3 MEF2D APEX2 EXOC7 CYB5D2 PHF12 GIMAP6 PSMD4 KCNC1 SNAP29 B4GALT3 AP4B1 SNTB2 MGLL XRCC6 GOLIM4 NAPA BAHD1 RIC3 TBCB EIF3A RBPJ ZNF697 ARHGAP1 DAGLB ATG14 BAMBI TNFSF10 ZNHIT3 ITFG2 ZSWIM6 RNF40 RPS6KB1 KCNN1 PDZD8 GSE1 WDR82 PMVK DACT3 LYN CD33 PRICKLE2 SLC22A5 HLCS OGT NUP153 SCYL3 HGSNAT LRRC42 BAHCC1 RBM22 RPL36A WRAP73 IL1R1 EMC6 SP1 BACH1 GRIP2 CBLB GALNT11 THTPA NFYC GINS2 RGS1 MYC CSRNP1 CHKA OSR2 POLR3GL CMPK2 ALDOC NFIB ARHGAP31 RPL13 RCN1 NR1H2 AP5Z1 CD34 NRP2 TIMM50 USP2 RILPL1 MIB2 ACSS1 GGT5 FAM89A FUT8 COL5A3 CALCRL SLC39A9 AQP4 LMAN2 MMP19 RNF217 SLC68A1 MXD3 ZHX2 ZNF408 MSMO1 RCN3 FAM217B COPS3 ATF3 CSGALNACT2 PRPSAP1 PKD2 RIPOR3 P3H4 PACS1 MAFF ENPP1 TWIST2 EGR2 MED1 ERAL1 HES1 SLC39A13 ISCA1 ETFB FOLR1 ATG13 PTPRM DIP2B COL4A2 PPP1R13B HP TM7SF3 TSC22D3 GOLPH3L MRPS5 TMEM53 ADCY5 MMAB NUDCD3 IFT38 AKIP1 ZNF445 CYBRD1 LYVE1 LITAF HSPA2 AMFR CRTC2 PI4K2A STEAP3 HPS6 LAMTOR2 KDM8 CRAT PIAS3 RARRES2 FAM13A DLL4 RAMP3 ATF6B CHRDL1 KCTD11 ARL2BP MRPL17 FRAS1 NELFA CTCF CXCL12 IFIT2 EMC8 PHRF1 SMIM8 LDB1 SPHK1 RPN1 RFLNA TXN2 ASXL2 ELMOD3 GADD45B PEAK1 NME2 LLPH DDX47 CEP164 GEMIN5 AIP PEX5 HES6 EXOSC1 ZNF777 FAM43B MCAM MFSD6 SH3GL1 SAP30L PRRC2C AP2A1 METTL13 SHC1 ACADS TNFRSF1B LAMP1 RASSF10 FAT1 TARS2 KCNJ8 PAK1IP1 BLOC1S2 TBCD MED7 MRFAP1 MAP3K14 ACE2 ALS2 ADGRD1 AFAP1L1 MAP6 YWHAG PLAU KCNH2 RNF135 MEOX1 POLR3F SNIP1 FBXL7 RTCB PFDN5 ADPRHL1 F3 THAP1 WNK1 AGT LAYN KLHL28 RILPL2 NR4A2 FAM50A SLC1A5 KDR CCL21 MCL1 MAN2A2 MRPS33 CANT1 PGAP6 GHR VHL ZDHHC1 YEATS2 MX1 TRAP1 DDIT4L ASB1 SLC35F6 AMOTL1 RBM17 PRMT1 SAFB2 PPP1R3B DIAPH1 MXRA5 LIPE ALKBH6 NSFL1C PRRG1 SH3PXD2B MYLIP METAP1D LRRC8E TET2 ACKR3 IAH1 HOMER2 CHST7 SETMAR COL5A2 TMEM167B STAT5A PREP SOWAHB HOXD3 CARM1 ACBD3 CLPTM1 BOK ZNF618 LIMA1 DEGS1 RAB23 METTL14 RAB11FIP4 EI24 MXRA8 FAM78A LMTK2 KDM3B PTMA FLRT2 NOCT APPL2 RNF19A FUNDC2 MEF2A HMCN2 INO80 PRELP SMIM15 RIC8A NAIF1 MRM1 GRHPR NEURL2 TCEANC SUMO3 ME3 RLF CACNB3 PCNX1 PAPOLB VCAM1 EIPR1 TWIST1 DUSP28 RCOR1 RHBDD3 GIMAP4 BCL7C POLR2M CH25H URM1 TAF15 TMEM145 ZBED5 IGFBP6 SSH1 UBE2Q1 ZNF395 MBP DHCR24 RBM38 AZGP1 PMM1 DUSP7 TRIL SH3BP2 TSPO CHMP6 HMOX1 CBARP DUSP6 GSTK1 CACNA1S HMGCL DLG5 STARD3 ETS1 EGLN3 FAM180A METTL21A NSUN5 TRIM55 DHCR7 PHLDB1 FAM131C PLEKHA8 RGL1 RCL1 ELAC1 PPFIBP1 BLVRA VPS51 BCKDK COLGALT2 FBXL12 CALML6 RAB3D SYNRG SPPL2B MAPK4 NRDE2 NHSL1 CSE1L ACTR1A MRPL43 ZNF410 TAGLN POP4 LYSMD1 CDKN2D GPKOW NUDT18 KCNK5 IER3 PUF60 PRR16 CBX7 FAM78B BRD2 ARL4D NUDT14 RAMP1 TRIM24 NT5C3A HINT2 SC5D CTSH ARID5A ZNF283 CBX4 FAM110B POLR3D AQP7 POU2AF3 ALKBH3 TBX2 MLLT1 KLF4 EPS8L1 TTYH2 THPO KMT5A ABHD11 LRATD2 CCNK G6PD PTGIS FJX1 SNF8 BGN ZBTB2 TSC22D2 SMAD7 KCTD20 GPA33 NOL9 NR2F2 GLCE IQSEC1 KCNA5 ABRA HDIP1 PTPRCAP COX6A2 G6PC3 CASP2 RASL11B ARL4A CBFA2T3 ADGRA2 FDXR CHTOP EFHD2 DDIT3 MON1B ERF TRAF6 TSHZ2 DOK5 BCL2L2 SLC25A25 C10orf71 VASN MYCT1 EXOC4 PTGER4 LRRC8B SLC25A30 LSS PEX11A ZEB2 RNF6 GSKIP BMP1 EIF4ENIF1 MGMT PRCC IL17D VPS53 CIART BEST3 CALHM2 SLC38A12 EXT1 PNPLA3 C1QTNF7 CNKSR1 PLAUR ARAP3 GNA11 GASK1A ITPKB XIRP1 CCN1 PHF2 TRAPPC5 NEDD4L PSME3 DIPK2B GAS7 SORBS3 LZIC SDC3 INO80E PRDM4 ADAMTS2 ATP6V1F ATG4A ADAMTS5 BMP6 AXL BTNL9 NCOA5 SHOX2 PHKG2 PHPT1 DEPTOR NOVA2 TIGAR CA14 LYPLAL1 TKT POSTN GALNT16 RPP40 SCN2A POMGNT1 PAMR1 HOXA7 CD248 PYGO1 KLF5 ARHGAP24 VPS11 SLC10A3 TACC2 PRRT2 TNS3 CD44 COL5A1 HIRIP3 FRMD6 SFRP5 NIP7 HSD17B8 DNMT3A UBE2QL1 TST ARMC6
